Gene lists read by software from the paper's tables and supplementary files (Rummagene). Names were converted to human gene symbols, whatever the organism studied; row order is not kept.

Genes (5): TLR4 TLR2 NR1H4 NLRP3 CES2
Column: v1.xml-Table_1-Targets

Paper: PMC13516888
